Paper: PMC10205989
Source: Rummagene, which extracts columns of genes from supplementary tables. Genes are given as human symbols even where the study used another organism, and not in the table's order.

Column: Table1.DOCX-0-Gene
Caption: Click here for additional data file
Genes (40): APC ATM BARD1 BRCA1 BRCA2 CDC25A CDC25C CDKN2A CFTR CHEK1 CHEK2 CPA1 CPB1 CTRC EPCAM FANCA FANCC FANCG FANCM GGT1 KRAS MLH1 MSH2 MSH6 MUTYH NBN PALB2 PALLD PMS2 POLN POLQ PRSS1 PTEN RAD50 RAD51C RAD51D SMAD4 SPINK1 STK11 TP53

Column: Table1.DOCX-2-Gene
Caption: Click here for additional data file
Genes (6): ARHGEF10L BAP1 BRCA1 ELL MYH9 NCOR2
